Gene lists read by software from the paper's tables and supplementary files (Rummagene). Names were converted to human gene symbols, whatever the organism studied; row order is not kept.

Genes (9): GATA4, PFKL, TNFAIP3, ZFP91, ZKSCAN4, ZNF24, ZNF382, ZNF521, ZNF774
Column: 40364_2021_Article_345.nxml--ZFPs
Caption: summarize the functions of ZFPs in HCC and the specific mechanisms (Tables 1 and **2**)  Tumor-suppressive roles of ZFPs in HCCA20PFKLGATA4ZNF307ZNF191ZFP91ZNF382ZNF774Miz1ZNF521

Paper: PMC8744215
